Gene lists read by software from the paper's tables and supplementary files (Rummagene). Names were converted to human gene symbols, whatever the organism studied; row order is not kept.

Genes (250): KRT15, XCL2, TGFB1, MT1G, IL3RA, S100A7, MS4A1, CXCL2, CCL3, BANK1, IFI27, FSCN1, KLRG1, MMP2, PTGDS, KRT16, GNLY, COXFA4L3, CDKN2B, AQP3, TBC1D4, G0S2, SFN, PIK3R1, MT1F, HSPA1A, COL6A2, SELE, FCGR2A, PDPN, JUN, DCT, IL1B, IGFBP7, BATF, LAG3, TIGIT, TXN, MT2A, IRF7, GZMK, CD274, CLDN1, KLF4, XCL1, TOP2A, COL1A2, A2M, SH2D2A, CXCR6, AOAH, CCL17, SLPI, CD86, GJB6, CCL5, CD79A, ENTPD1, NR4A2, CLEC4C, CSF1R, DUSP4, COL1A1, CD3E, SYNGR2, COL3A1, CRYAB, TSC22D1, TP63, KRT6B, PECAM1, TM4SF1, PMEL, MT1E, KLRB1, RRM2, CD3D, IER3, CCND1, HLA-DRA, LILRB4, SOD2, TCF7, HMGN2, GZMA, MCM4, IFNG, SLC2A3, GJB2, SPOCK2, MAGEH1, CD3G, CALD1, LY9, FAP, CLDN4, MKI67, CCR7, CCL19, FYB1, LAYN, SPARCL1, COL6A1, TUBB, ITGA6, TSPAN13, CXCR3, SDC1, PDGFC, AQP1, MMP3, BAG3, RAMP2, KRT6A, IL2RA, TAGLN, GNG11, HAVCR2, MLANA, TNFRSF18, CHI3L1, CD69, S100A8, EREG, LOC102723407, MT1X, KRT86, TIMP1, TYMS, IL1RN, KIAA0319L, AKNA, COL9A2, RGS5, PDLIM3, CD37, DUSP1, TYROBP, FOXP3, SPARC, NOTCH1, TYRP1, DNAJB1, HSPA1B, SLAMF7, CCL4, PDCD1, TMEM176A, LAT2, LOC102724971, CD83, VWF, HLA-DRB1, RAC3, FRZB, GIMAP7, KLRD1, CXCL14, CD4, IDO1, JUNB, KRT5, PLVAP, COL4A1, KRT14, MYLK, ACTA2, EOMES, HSPH1, CD19, SH2D1B, DUSP2, FOS, PBXIP1, HMGB2, TNFRSF25, TNF, MMP1, MGP, NKG7, HSPD1, GZMB, FGF5, CST7, ITGA2, ADGRG1, PLD1, CXCL3, HLA-DRB5, CXCL13, MYL9, ZBED2, CD8B, PRF1, UBC, FCER1G, HLA-DQB1, PTPRC, DCN, SERPINH1, CST3, CTSC, KLRC1, LUM, CCL22, LAMP3, IL32, LYZ, SEC61B, EBI3, PTCH2, NCOR2, CXCR4, MZB1, APOE, HES2, EPCAM, BCAM, CTSW, KLRC3, TACSTD2, MCAM, S100A14, CD74, KRT17, CTLA4, GPR183, MARCKSL1, FKBP4, GK, TGFA, TCF4, S100A2, IL7R, CD8A, CXCR5, CARD16, HSPA6, ITGAE, CAV1, HSP90AA1, CXCL8, HLA-DQA1, CDKN2A, HSPE1, FLT3, HTATIP2, JCHAIN, CD2, STMN1
Column: pnas.2501269122.sd02.csv--Gene

Genes (246): CST3, CD74, A2M, EREG, SELE, CRYAB, ACTA2, ADGRG1, JUN, FCGR2A, HAVCR2, IL2RA, TOP2A, DNAJB1, EOMES, GNLY, SLC2A3, COL4A1, SFN, TSC22D1, SPARC, XCL2, SPARCL1, MKI67, TYRP1, AOAH, CD3E, CD79A, S100A2, IFI27, GK, FOS, SLPI, FGF5, IFNG, PBXIP1, CCL3, HLA-DRA, RAMP2, TGFA, TM4SF1, HTATIP2, GZMA, PIK3R1, TBC1D4, CD37, HSPA1A, AKNA, ENTPD1, IL1RN, MT1G, LY9, LAMP3, KRT17, CCL19, HSPA6, CCR7, MARCKSL1, CCL5, TYROBP, AQP3, DUSP2, CTSW, MYLK, CTSC, TSPAN13, COL6A2, SH2D1B, NR4A2, PMEL, PDLIM3, PLD1, KRT15, HLA-DRB1, PDGFC, IL7R, BATF, BCAM, MCAM, CXCL14, COL1A2, MMP2, CD274, COL3A1, SLAMF7, CDKN2B, CHI3L1, CST7, MS4A1, SDC1, ZBED2, PRF1, MCM4, KRT86, TYMS, KLRC1, CTLA4, GZMK, DCN, FOXP3, TXN, CD4, AQP1, CCL4, TCF7, HLA-DQB1, KRT6A, NOTCH1, RAC3, TNF, CXCL2, PTCH2, XCL1, TP63, TAGLN, CCL22, HLA-DQA1, KLRD1, IDO1, KRT6B, CD19, STMN1, MMP1, COL9A2, CD8A, VWF, PLVAP, KRT5, CD8B, TUBB, KLRG1, S100A14, CAV1, LAT2, HSPD1, TIGIT, SH2D2A, HLA-DRB5, MGP, CD69, TMEM176A, KRT14, HMGB2, EBI3, GJB2, CXCL8, PECAM1, GIMAP7, RRM2, TNFRSF18, HSPE1, GNG11, CCL17, KRT16, IL32, MMP3, TNFRSF25, CSF1R, CD3G, CD3D, CARD16, GPR183, G0S2, PTGDS, CDKN2A, IL1B, CXCR5, LAYN, CLEC4C, CXCR3, FRZB, PDPN, JCHAIN, ITGA6, MT1F, HSPA1B, CD83, KLRB1, LUM, HSP90AA1, FLT3, HMGN2, IGFBP7, SYNGR2, CD86, FYB1, S100A8, MT1E, BANK1, DUSP4, PDCD1, SERPINH1, DUSP1, UBC, CD2, TCF4, NKG7, TGFB1, COL6A1, COXFA4L3, LILRB4, CALD1, FKBP4, SEC61B, RGS5, TACSTD2, CLDN4, IL3RA, APOE, CXCL3, GZMB, CCND1, CXCR4, FAP, BAG3, MYL9, JUNB, GJB6, KIAA0319L, SPOCK2, HSPH1, ITGAE, DCT, MT1X, CLDN1, IER3, FCER1G, MLANA, HES2, EPCAM, MT2A, S100A7, ITGA2, CXCL13, MAGEH1, MZB1, PTPRC, CXCR6, LYZ, COL1A1, IRF7, FSCN1, LAG3, KLRC3, KLF4, TIMP1
Column: pnas.2501269122.sd02.csv--Ensembl_ID

Paper: PMC12067265
